Paper: PMC11468483
Source: Rummagene, which extracts columns of genes from supplementary tables. Genes are given as human symbols even where the study used another organism, and not in the table's order.

Column: ADHM-13-2303785-s002.pdf-0-Gene
Genes (13): ARX GCG INS ISL1 MAFA MAFB NEUROD1 NKX2-2 NKX6-1 PDX1 SST TBP UCN3

Column: ADHM-13-2303785-s002.pdf-1-Gene
Genes (14): ALB CYP27A1 CYP2B6 CYP2C9 CYP3A4 CYP7A1 G6PC1 GAPDH HNF4A PCK1 PDGFRB PECAM1 SLC2A2 TBP
